Gene lists read by software from the paper's tables and supplementary files (Rummagene). Names were converted to human gene symbols, whatever the organism studied; row order is not kept.

Genes (7): CCR4, CD19, CD70, EGFR, ERBB2, TNFRSF17, TNFRSF4
Column: fimmu-13-929895.nxml--Antigen

Paper: PMC9279668
